Paper: PMC5110936
Gene lists read by software from the paper's tables and supplementary files (Rummagene). Names were converted to human gene symbols, whatever the organism studied; row order is not kept.

Column: jcbn16-23.nxml--Target_gene
Caption: the manufacturer’s instructions. Quantitative measurements of mRNA expression were normalized to the levels of **1**  Primer listADAM8CIDEADio2FABP3PGC1αPPARαPPARγPRDM16TACETBX1TMEM26UCP118s
Genes (8): ADAM17, ADAM8, CIDEA, FABP3, PRDM16, TBX1, TMEM26, UCP1
